Paper: PMC10824562
Gene lists read by software from the paper's tables and supplementary files (Rummagene). Names were converted to human gene symbols, whatever the organism studied; row order is not kept.

Column: DataSheet_1.xlsx-3-Table_S3_The_list_of_splicing_factor_SF_genes
Genes (397): ACIN1 AGGF1 ALYREF AQR ARGLU1 BAG2 BCAS1 BCAS2 BUB3 BUD13 BUD31 C1QBP C9orf78 CACTIN CCAR1 CCAR2 CCDC12 CCNQ CD2BP2 CDC40 CDC5L CDK10 CDK11A CDK12 CELF1 CELF2 CELF3 CELF4 CELF5 CELF6 CFAP20 CHERP CIRBP CLASRP CLK1 CLK2 CLK3 CLK4 CLNS1A CPSF6 CRNKL1 CSN3 CTNNBL1 CWC15 CWC22 CWC25 CWC27 DDX1 DDX17 DDX18 DDX19A DDX19B DDX20 DDX21 DDX23 DDX27 DDX39A DDX39B DDX3X DDX3Y DDX41 DDX42 DDX46 DDX5 DDX50 DDX6 DHX15 DHX16 DHX30 DHX34 DHX35 DHX36 DHX38 DHX40 DHX57 DHX8 DHX9 DNAJC6 DNAJC8 EEF1A1 EFTUD2 EIF2S2 EIF3A EIF4A3 ELAVL1 ELAVL2 ELAVL3 ELAVL4 ESS2 FAM32A FAM50A FAM50B FMR1 FRA10AC1 FRG1 FUBP1 FUBP3 FUS GEMIN2 GEMIN5 GPATCH1 GPATCH11 GPATCH3 GPATCH8 GPKOW GRSF1 HNRNPA0 HNRNPA1 HNRNPA2B1 HNRNPA3 HNRNPAB HNRNPC HNRNPCL1 HNRNPD HNRNPDL HNRNPF HNRNPH1 HNRNPH2 HNRNPH3 HNRNPK HNRNPL HNRNPLL HNRNPM HNRNPR HNRNPU HNRNPUL1 HNRNPUL2 HSPA1A HSPA1B HSPA5 HSPA8 HSPB1 HTATSF1 IGF2BP3 IK ILF2 ILF3 INTS1 INTS3 INTS4 INTS5 INTS6 INTS6L INTS7 ISY1 JUP KHDRBS1 KHDRBS3 KHSRP KIN LENG1 LSM1 LSM10 LSM2 LSM3 LSM4 LSM5 LSM6 LSM7 LSM8 LUC7L LUC7L2 LUC7L3 MAGOH MATR3 MBNL1 MBNL2 MBNL3 MFAP1 MFSD11 MOV10 MSI1 MSI2 MTREX MYEF2 NAA38 NCBP1 NCBP2 NCBP3 NELFE NKAP NONO NOSIP NOVA1 NOVA2 NRIP2 NSRP1 NUDT21 NUMA1 PABPC1 PAXBP1 PCBP1 PCBP2 PCBP3 PCBP4 PDCD7 PHF5A PLRG1 PNN PPIE PPIG PPIH PPIL1 PPIL2 PPIL3 PPIL4 PPM1G PPP1CA PPP1R8 PPWD1 PQBP1 PRCC PRMT5 PRP4K PRPF18 PRPF19 PRPF3 PRPF31 PRPF38A PRPF38B PRPF39 PRPF4 PRPF40A PRPF40B PRPF6 PRPF8 PSEN1 PSIP1 PTBP1 PTBP2 PTBP3 PUF60 QKI RACK1 RALY RALYL RAVER1 RAVER2 RBBP6 RBFOX2 RBM10 RBM14 RBM15 RBM15B RBM17 RBM22 RBM23 RBM25 RBM26 RBM27 RBM3 RBM39 RBM4 RBM42 RBM45 RBM47 RBM4B RBM5 RBM7 RBM8A RBMS1 RBMX RBMX2 RBMXL1 RBMXL2 RNF113A RNF20 RNF213 RNF34 RNF40 RNPC3 RNPS1 SAP18 SAP30BP SART1 SDE2 SEC31B SF1 SF3A1 SF3A2 SF3A3 SF3B1 SF3B2 SF3B3 SF3B4 SF3B5 SF3B6 SFPQ SLU7 SMN1 SMNDC1 SMU1 SNIP1 SNRNP200 SNRNP25 SNRNP27 SNRNP35 SNRNP40 SNRNP48 SNRNP70 SNRPA SNRPA1 SNRPB SNRPB2 SNRPC SNRPD1 SNRPD2 SNRPD3 SNRPE SNRPF SNRPG SNRPN SNU13 SNURF SNW1 SPEN SREK1 SRPK1 SRPK2 SRPK3 SRRM1 SRRM2 SRRT SRSF1 SRSF10 SRSF11 SRSF12 SRSF2 SRSF3 SRSF4 SRSF5 SRSF6 SRSF7 SRSF8 SRSF9 SSB STEEP1 SUGP1 SYF2 SYNCRIP TAF15 TCERG1 TFIP11 THOC1 THOC2 THOC3 THOC5 THOC6 THOC7 THRAP3 TIA1 TIAL1 TNPO1 TOE1 TOP1MT TOPORS TRA2A TRA2B TRIM24 TRIR TTC14 TXNL4A U2AF1 U2AF1L4 U2AF2 U2SURP UBL5 USP39 VIRMA WBP11 WBP4 WDR77 WDR83 WTAP XAB2 YBX1 YBX3 YJU2 YJU2B ZBTB35 ZC3H11A ZC3H13 ZC3H18 ZC3H4 ZC3HAV1 ZCCHC10 ZCCHC8 ZCRB1 ZFR ZMAT2 ZMAT5 ZMYM3 ZNF207 ZNF326 ZNF346 ZNF830 ZRSR2

Column: DataSheet_1.xlsx-4-SF
Genes (31): ARGLU1 CDC40 CDK11A CDK12 CLASRP CLK1 CLK2 CLK3 DDX17 DDX39B HNRNPH1 LUC7L LUC7L3 PAXBP1 PRPF3 PRPF39 RBM25 RBM39 RBM5 RNPC3 SEC31B SNRNP70 SRSF11 SRSF6 TCERG1 THOC1 TIA1 TRA2A TTC14 U2AF1L4 YJU2B
